Paper: PMC4945490
Source: Rummagene, which extracts columns of genes from supplementary tables. Genes are given as human symbols even where the study used another organism, and not in the table's order.

Column: NIHMS793633-supplement-supp_table3.xlsx-Sheet1-Gene
Genes (12): EMC4, EMC6, HSPA13, OST4, OSTC, SEC61B, SEC63, SEL1L, SERP1, SPCS1, SPCS3, STT3A

Column: NIHMS793633-supplement-supp_table5.xlsx-Sheet1-Unnamed_1
Caption: Table 4. We validated 3 of 5 as reduced in supernatants of SPCS1−/− cells (**Supplementary Table 5**)
Genes (8): CREG1, CXCL16, LGALS3BP, NPC2, RNASET2, SERPINF1, SFRP1, VASN

Column: NIHMS793633-supplement-supp_table6.xlsx-Sheet1-Unnamed_1
Caption: The antibodies and conjugates used are listed in **Supplemental Table 6**
Genes (20): B3GAT1, CD14, CD163, CD27, CD33, CD34, CD38, CD4, CD69, CD7, CEACAM8, IL3RA, ITGB3, KIT, LAMP1, PROM1, PTGDR2, SELL, TFRC, THY1

Column: NIHMS793633-supplement-supp_table6.xlsx-Sheet1-Unnamed_5
Caption: The antibodies and conjugates used are listed in **Supplemental Table 6**
Genes (9): B3GAT1, CD34, CD4, CD69, PTPRC, TFRC, THY1, TNFRSF8, ULBP1
